Gene lists read by software from the paper's tables and supplementary files (Rummagene). Names were converted to human gene symbols, whatever the organism studied; row order is not kept.

Genes (312): ABCB8, ABCB9, ABI2, ACP1, ACSL3, ADGRD1, AGBL5, AIFM2, AK2, AK6, AKR1B1, ANAPC16, ANAPC7, ANKRD10, ANKRD16, ANKRD49, ANTXR1, ANXA2, ARL3, ARV1, ASXL1, ATF7, ATP10D, ATP6V0E1, AVEN, BAG2, BBX, BCLAF1, BET1L, BFAR, BICD1, BMPR2, BNIP3, BYSL, C6orf62, CA2, CALM3, CCDC107, CCDC14, CD302, CDADC1, CDC23, CENPL, CENPN, CEP104, CGGBP1, CHAMP1, CKAP2L, CKS1B, CLPB, COQ4, COTL1, CSNK2A2, CTNNBIP1, CTSC, CWC22, DCAF11, DCAF13, DCTN5, DDA1, DGCR2, DHX30, DIAPH2, DKK3, DLGAP5, DNAJA1, DNAL4, DNM2, DNPEP, DOCK9, DOT1L, DPH7, DUS4L, EDRF1, EIF4E2, ELAPOR2, ELOB, ELOVL6, EMC2, ERAP1, ERLIN2, ERP44, EXOC2, EXOG, FAM120AOS, FAM20C, FAP, FARP1, FAT4, FBXL3, FBXO3, FNTA, GART, GATAD2A, GBE1, GCFC2, GCLM, GEMIN6, GFM1, GLI1, GLS, GM2A, GOLPH3L, GPNMB, GPR37, GPX8, GRK6, GSK3B, GSTM4, H2AZ2, H2BC11, HDAC8, HDLBP, HEATR5A, HELQ, HFE, HNRNPA1, HSPA4, HTT, IDS, IFT43, IGSF10, IL11, IRS1, JPT1, KANSL1L, KCNK2, KDSR, KHSRP, KIFC3, KLHL42, LACTB, LAMP2, LARP6, LPCAT2, LSM5, LTAP1, LYRM2, MAN1A2, MAPK14, MAPRE2, MARCHF6, MAT2B, MBOAT2, MCMBP, MEF2A, METTL2A, MKLN1, MKRN1, MLLT6, MORN4, MPRIP, MRPL51, MTHFD2, MTHFD2L, MXRA7, MYNN, NAA35, NBDY, NCBP3, NDST3, NGRN, NHLRC3, NLRC5, NMT2, NRP1, NT5E, NUB1, NUP37, NUP50, OAZ1, OFD1, OPTN, OSMR, OXCT1, PAK1, PCGF3, PCM1, PDGFA, PDHX, PDP1, PFDN4, PGAP6, PHTF1, PHTF2, PIGX, PIK3C3, PNN, POC5, PPP1R7, PPP1R8, PPP3CB, PPP4R2, PRDM2, PTAR1, PTP4A1, PTS, RAB22A, RAB2A, RAB4A, RAB5B, RAB6A, RABGGTB, RAD51C, RAN, RANBP2, RBBP4, RBBP6, RBM23, RCC1, RECK, REEP3, RNASEH2C, RNF187, RNF41, RNMT, RO60, RPA3, RPGRIP1L, RPL28, RSL1D1, SAV1, SAXO6, SCAMP2, SCD, SCLT1, SEC62, SEM1, SEPHS1, SERPINE1, SETBP1, SHROOM3, SIN3B, SIRPA, SKIL, SLC11A2, SLC25A37, SLC25A46, SLC30A5, SLC35F3, SLC4A7, SLC9D1, SLF1, SLFN5, SNF8, SNRPF, SOCS6, SPAG1, SPIN3, SPRED2, SREBF1, SRP72, SRSF7, SSH1, ST7, STBD1, STK39, STX8, SUN1, SUPT7L, SWAP70, TAB1, TAF8, TBC1D20, TBC1D9B, TBPL1, TCAIM, TFPI, THAP6, TIMM17A, TIMP3, TKT, TMC6, TMCO4, TMED5, TMEM106B, TMEM184C, TMEM222, TMEM50A, TMPO, TMTC3, TOR1A, TPBG, TRA2A, TSC1, TTC14, TUBGCP3, TXNDC11, UBAP2L, UBASH3B, UBE2Q1, UBL3, UBTF, UBXN2B, UQCC1, USP33, VOPP1, VPS36, XPOT, YWHAB, ZBED11, ZC3H8, ZCCHC2, ZDHHC24, ZG16B, ZMYM3, ZNF24, ZNF264, ZNF480, ZNF585B, ZNF875, ZRANB3
Column: NIHMS1747910-supplement-2.xlsx-Table_S1G-external_gene_name
Caption: of (proximal pA/distal pA) ratio between experimental conditions. All gene lists are provided in **Table S1**

Genes (49): ABCA5, AMPD2, ARB2A, ATF6, AZI2, B3GNT5, BID, BMI1, CBX7, CELF1, DNAJB11, ELF2, FAM217B, FGGY, GGA1, GLRX3, GOLGA5, GPX7, GTSE1, HDAC4, HJURP, IFRD2, KCTD1, KLHL26, MBTPS2, MECOM, NFKBIZ, PDE1C, PHPT1, PIGB, PLPP4, POLA1, PSIP1, PTCHD4, RBM14-RBM4, RPL17-C18orf32, SAMD9L, SETD5, SLC17A5, SLC27A4, STK32B, STK4, STX8, UBALD2, UNK, XPO5, XPR1, ZRANB1, ZZEF1
Column: NIHMS1747910-supplement-2.xlsx-Table_S1H-ensembl_gene_id; NIHMS1747910-supplement-2.xlsx-Table_S1H-external_gene_name
Caption: of (proximal pA/distal pA) ratio between experimental conditions. All gene lists are provided in **Table S1**

Genes (1065): AASDHPPT, ABCB7, ABI2, ABLIM3, ACBD6, ACER3, ACKR1, ACOT9, ACOX1, ACP1, ACP2, ACSL3, ACTR3, ADAM10, ADAM12, ADAMTS3, ADCY9, ADH5, AGAP1, AGBL5, AGPAT5, AGPS, AGTRAP, AK1, AK2, AK6, AKIRIN1, AKIRIN2, AKR1B1, AKT2, ALDH7A1, ALG13, AMOTL1, AMZ2, ANAPC15, ANAPC7, ANGPTL2, ANKEF1, ANKH, ANKRD10, ANKRD12, ANTXR1, ANTXR2, ANXA11, ANXA2, ANXA7, AOPEP, AP1AR, AP1G1, AP1S2, AP2A2, AP2B1, AP3M1, APH1B, APLP2, APOL2, APPBP2, AQR, ARFGEF2, ARHGEF28, ARID3A, ARIH2, ARK2N, ARL1, ARL13B, ARL3, ARMC9, ARNT2, ARV1, ASAH1, ASAP1, ASXL1, ASXL2, ATAD2, ATF2, ATG4B, ATL2, ATOH8, ATP2A2, ATP5MC3, ATP5MJ, ATP6V1C1, ATP8B1, ATP8B2, ATPAF1, ATXN1, AURKA, AVL9, BACE2, BAZ2A, BCAP29, BCL2L11, BCLAF1, BET1L, BFAR, BHLHE40, BIRC6, BLZF1, BMP8B, BMPER, BNC2, BOD1, BPNT2, BRAF, BRD4, BRI3BP, BRIX1, C17orf75, C1orf52, C2CD2, CAMK2D, CAMSAP2, CAMTA1, CAND1, CAPZA1, CASP8, CAST, CAV2, CBX3, CBX5, CBX8, CCDC174, CCDC90B, CCNG2, CCT6A, CCT8, CD164, CD47, CDC37L1, CDC50A, CDC73, CDCA2, CDK12, CDK16, CDK4, CDS1, CDT1, CDV3, CDYL, CEBPG, CENPA, CENPH, CEP104, CEP350, CEP43, CEP89, CERT1, CFH, CHCHD1, CHD1, CHD2, CHPT1, CIAO1, CIRBP, CLASP1, CLASP2, CLCN7, CLINT1, CLIP3, CLMN, CLN8, CMSS1, CNIH4, CNN3, CNOT1, CNOT6L, CNOT9, CNTLN, COG8, COL11A1, COL12A1, COL13A1, COL1A1, COL4A5, COL8A1, COPA, COPB2, COPS6, COPZ1, COTL1, CPEB4, CPSF6, CREBL2, CRNKL1, CSNK1D, CSNK1E, CSNK1G1, CSNK2A1, CSNK2A2, CSRNP2, CSTF1, CSTF2, CSTF3, CTNNBL1, CTPS1, CTSB, CTSC, CTSO, CTTN, CUTC, CWC15, CWC22, CXorf38, CYBRD1, CYFIP1, CYREN, DAG1, DAGLB, DAZAP1, DBF4B, DCAF13, DCK, DCTN5, DCUN1D4, DDA1, DDX18, DDX54, DEF8, DENND2A, DENND5B, DEPDC1B, DERL1, DERL2, DHX15, DHX30, DHX36, DIABLO, DIO2, DMXL2, DNAJA2, DNAJB6, DNAJC15, DNAJC16, DNMT3A, DNPEP, DPH3, DPY19L4, DPYSL3, DRAM2, DYNC1LI1, DYNLL2, ECPAS, EDA2R, EDC3, EDRF1, EEPD1, EGF, EGLN1, EIF1, EIF2AK2, EIF2S2, EIF3E, EIF4A2, EIF4A3, EIF4E2, EIF4EBP2, EIF4G1, ELF4, ELK1, ELL2, ELMOD2, ELOA, ELOB, ELOVL6, ELP3, ELP4, ENAH, ENTPD4, ENY2, EPB41L1, EPDR1, ERAP1, ERMP1, ERVK3-1, ESF1, ETF1, ETV1, ETV5, EWSR1, EXOSC6, EXOSC9, FADD, FADS2, FAIM2, FAM107B, FAM110A, FAM120A, FAM133A, FAM13B, FAM199X, FAM3C, FAN1, FAP, FARP2, FBXO11, FBXO3, FBXO42, FCHSD1, FEM1A, FGF2, FKBP14, FKBP7, FLAD1, FLNB, FLRT3, FMN2, FOSL1, FOXC1, FOXJ3, FOXP4, FTH1, FTSJ1, FUBP1, FXR1, GABARAPL2, GAD1, GALNT2, GART, GAS7, GATAD2A, GATAD2B, GGNBP2, GLS, GM2A, GMPS, GNAZ, GNB4, GNG12, GNG2, GOLGA7, GOLGA7B, GOLGB1, GOLM2, GOLT1B, GOSR1, GOT1, GPALPP1, GPAT4, GPBP1, GPN3, GPR137B, GPRC5A, GPRC5B, GPT2, GPX8, GRB2, GTF2H5, GTPBP10, GULP1, GXYLT1, HACD3, HAGHL, HAVCR2, HCFC2, HDLBP, HEATR5A, HELLS, HELZ, HERC2, HEXIM1, HGSNAT, HINT3, HIPK3, HIRA, HMGB3, HMGN2, HMGN3, HNRNPD, HNRNPDL, HNRNPH1, HNRNPH3, HNRNPU, HP1BP3, HPSE, HRH1, HSBP1, HSD17B4, HSPA13, HSPA4, HSPA4L, HSPA5, HSPBP1, HUWE1, ICMT, ID4, IDS, IER5L, IFITM10, IFRD1, IFT54, IL17RA, IL1RAP, IMMP2L, IMP4, ING5, INPP5E, IPO9, IQCE, IQSEC2, IRF1, ISOC1, ITGA2, JADE2, JMJD6, JPT1, JPT2, KDM3A, KDSR, KHNYN, KIAA0930, KIF18A, KIF18B, KIF2A, KIZ, KLHDC4, KLHL42, KLHL5, KLKB1, KMT5B, KNL1, KPNA3, KTN1, LAMC1, LARP4, LARP6, LDB1, LEF1, LEPROTL1, LIMD1, LLPH, LMAN1, LMBR1, LMCD1, LMLN, LNPK, LONP2, LRBA, LRP1, LSG1, LTAP1, LTBP2, LYPLAL1, MACO1, MAFK, MAGED2, MAN1A2, MAN2A1, MANEA, MAP3K10, MAP3K2, MAP3K20, MAP3K7, MAP4, MAP4K4, MAP7D3, MARK3, MBD3, MBOAT2, MCM4, MCM6, MCOLN3, MCTS1, MCUR1, MDM2, MED16, MED17, MEF2A, MEF2D, MEGF9, MELK, MELTF, METAP2, METTL13, METTL22, METTL9, MFF, MFSD2A, MFSD6, MFSD8, MGAT5, MGAT5B, MIA3, MIB1, MICAL3, MICALL2, MID1, MKLN1, MKRN1, MMP14, MORC3, MPDU1, MPRIP, MRPL15, MRPL19, MRPL52, MRPS23, MRPS33, MRPS35, MSI2, MSL1, MSRA, MTDH, MTG2, MTHFD1L, MTPAP, MTR, MXD1, MXD4, MYH9, MYNN, MYO10, MYO5A, MYO9B, N4BP1, NACC2, NADSYN1, NARF, NBN, NBPF1, NCBP3, NCLN, NCOA1, NCOA5, NCOR1, NCS1, NDFIP1, NDFIP2, NDRG3, NDST1, NDUFAF4, NDUFS1, NECAP2, NECTIN3, NEK1, NEK4, NF1, NFASC, NFATC2IP, NIPA1, NIPAL3, NIPSNAP3A, NISCH, NKRF, NKTR, NOC3L, NOD1, NPEPPS, NRP2, NSA2, NSD1, NSD3, NSDHL, NSUN4, NT5DC1, NT5E, NUB1, NUCB2, NUDT3, NUDT9, NUFIP2, NUP155, NUP42, NUP54, NUP98, NUSAP1, NUTF2, NVL, NXPE3, OAZ1, OAZ2, OGA, OLA1, OPA3, OSBPL2, OSBPL3, OSGEPL1, OXCT1, P3H1, PA2G4, PABIR2, PACS1, PAFAH1B1, PAG1, PAIP2, PAK1, PAK1IP1, PALS1, PALS2, PANK2, PANK3, PAPOLA, PARM1, PARP8, PARP9, PAWR, PBXIP1, PCDH1, PCDH9, PCGF2, PCGF3, PCM1, PCNA, PCNP, PCYOX1, PDCD6IP, PDGFC, PDLIM4, PDLIM5, PDPR, PDS5B, PDXK, PEX1, PFKFB2, PFKFB4, PGK1, PGM3, PGRMC2, PHAX, PHF14, PHF21A, PHLDA1, PHTF1, PHTF2, PIAS4, PIGH, PIK3C3, PIN4, PKN2, PLAA, PLEKHA1, PLP1, PLRG1, PLXNB2, PNKD, PNN, PNPT1, POGZ, POLD3, POLDIP2, POLI, POLR1D, POLR2D, POLR2K, POLR3E, POP1, POT1, PPARG, PPHLN1, PPIE, PPIF, PPIG, PPM1A, PPP2R2A, PPP2R5C, PPP4R2, PPP4R3A, PPP4R3B, PRELID3B, PRIMPOL, PRKAB2, PRKAR1A, PRKAR1B, PRKRIP1, PROSER1, PRP4K, PRPF38A, PRRC1, PRXL2C, PSMA3, PSMA5, PSMD11, PSMD12, PSMD5, PSMD7, PSME4, PSMG4, PSTK, PTGFRN, PTGR1, PTPRE, PUM3, PUS7L, PXMP2, PYGO2, PYM1, QTGAL, RAB10, RAB1A, RAB22A, RAB23, RAB2A, RAB5B, RAB7A, RAD50, RAD51C, RAE1, RALGPS2, RANBP3, RARA, RASAL2, RBBP4, RBM15B, RBM26, RBM33, RBM4B, RBM8A, RBMS3, RBMX, RBPMS, RC3H2, RCOR3, RECK, REEP3, RER1, RFC1, RFLNB, RGS3, RHOT1, RIOK2, RIOK3, RIT1, RLF, RLIG1, RMDN1, RMDN2, RMDN3, RNF114, RNF14, RNF149, RNF167, RNF170, RNF25, RNF40, RNF44, RNFT2, RNMT, RO60, ROR1, RPAP2, RPAP3, RPL10, RPL13, RPL14, RPL28, RPL37, RPRD1A, RPRD2, RPS20, RPS6KA3, RRP15, RSBN1L, RSF1, RSL1D1, RTCA, RTN3, RWDD3, RXYLT1, S100PBP, SAMD4A, SAMM50, SAP18, SAP30L, SAR1A, SAR1B, SBF1, SBNO1, SCAF11, SCYL2, SDAD1, SDC1, SDCCAG8, SDE2, SDHAF3, SEC11A, SEC22A, SEC22C, SEC62, SEC63, SEMA5A, SENP2, SENP5, SENP6, SEPTIN2, SEPTIN8, SERPINB8, SERPINE1, SET, SETBP1, SF3A3, SF3B1, SF3B3, SFT2D2, SFXN1, SGCD, SH3BP1, SH3GLB1, SH3RF1, SHROOM2, SIK3, SIPA1L1, SIRPA, SKIL, SLC11A2, SLC12A2, SLC14A1, SLC16A3, SLC25A12, SLC25A13, SLC25A24, SLC25A3, SLC25A4, SLC25A46, SLC2A3, SLC30A1, SLC30A7, SLC30A9, SLC35B4, SLC35C1, SLC35G1, SLC38A10, SLC38A9, SLC39A8, SLC43A2, SLC44A1, SLC44A2, SLC46A1, SLC7A11, SLC7A6, SLC9A7, SLC9D1, SLF1, SLK, SMAD2, SMAD4, SMAD5, SMARCA1, SMC1A, SMC3, SMC4, SMC5, SMIM13, SMURF1, SMYD2, SNAP29, SNAPC1, SNORC, SNRPB2, SNU13, SNX1, SNX24, SOAT1, SON, SORBS2, SORBS3, SOX10, SOX12, SP110, SPARC, SPG11, SPOCK1, SPOUT1, SPRED1, SPSB1, SPTLC2, SRCAP, SRSF11, SRSF2, SRSF5, SRSF6, SRSF8, SSC5D, SSH1, SSR1, ST8SIA5, STARD3NL, STARD4, STAU2, STBD1, STC2, STK11, STK16, STK38L, STK39, STOML1, SUGT1, SUMO2, SUPT16H, SURF6, SYNE3, SYNGR1, SYNJ1, SZRD1, TACO1, TANGO2, TAOK1, TAOK2, TAOK3, TARDBP, TBC1D20, TBC1D31, TBC1D8B, TBL1XR1, TBX2, TCAIM, TCAP, TEF, TENM3, TENT5A, TEX10, TFDP1, THADA, THAP5, THOP1, TIMM17A, TIMP3, TIPRL, TJP1, TLE4, TLE5, TLK2, TLN2, TM2D2, TMA16, TMA7, TMED10, TMEM14A, TMEM154, TMEM161B, TMEM185B, TMEM237, TMEM245, TMEM248, TMEM38B, TMEM68, TMEM87B, TMEM94, TMTC1, TMTC3, TNFRSF10B, TNFRSF21, TOR1AIP2, TOR1B, TP53BP1, TPP2, TPRN, TPST2, TRAK1, TRAM1, TRAPPC13, TRAPPC2L, TRAPPC3, TRIM11, TRIM24, TRIM25, TRIM4, TRIO, TRIOBP, TRMT5, TRPM7, TSFM, TSLIG1, TTBK2, TTC14, TTC17, TXLNG, TXNDC5, TXNL1, TXNL4A, TYSND1, TYW3, U2SURP, UBAP2L, UBE2A, UBE2D1, UBE2D2, UBE2I, UBE2K, UBE2L3, UBE2Q1, UBFD1, UBIAD1, UBQLN1, UBR1, UBR2, UBTF, UCN, UEVLD, UHRF1, UPP1, UQCRB, URM1, USB1, USP19, USP24, USP30, USP32, USP46, USP48, USP9X, UTP15, UVSSA, VAMP4, VANGL1, VAPB, VASP, VAV3, VCP, VCPIP1, VDAC2, VEZF1, VIRMA, VIT, VMA21, VPS13B, VPS26A, VPS41, VPS50, VWA8, WAC, WAPL, WDR12, WDR18, WDR26, WDR41, WDR5, WDR55, WDR59, WDR75, WNT5A, WTAP, XPNPEP3, XPO1, XPOT, YIPF5, YIPF6, YKT6, YME1L1, YTHDC2, YWHAZ, YY1, ZBED11, ZBTB1, ZCCHC10, ZDHHC18, ZDHHC8, ZDHHC9, ZFP30, ZHX3, ZMAT5, ZMYM2, ZMYM3, ZNF160, ZNF180, ZNF2, ZNF207, ZNF24, ZNF316, ZNF318, ZNF623, ZNF654, ZNF655, ZNF703, ZNF830, ZPR1, ZWILCH
Column: NIHMS1747910-supplement-2.xlsx-Table_S1I-ensembl_gene_id
Caption: of (proximal pA/distal pA) ratio between experimental conditions. All gene lists are provided in **Table S1**

Genes (1067): AASDHPPT, ABCB7, ABI2, ABLIM3, ACBD6, ACER3, ACKR1, ACOT9, ACOX1, ACP1, ACP2, ACSL3, ACTR3, ADAM10, ADAM12, ADAMTS3, ADCY9, ADH5, AGAP1, AGBL5, AGPAT5, AGPS, AGTRAP, AK1, AK2, AK6, AKIRIN1, AKIRIN2, AKR1B1, AKT2, ALDH7A1, ALG13, AMOTL1, AMZ2, ANAPC15, ANAPC7, ANGPTL2, ANKEF1, ANKH, ANKRD10, ANKRD12, ANTXR1, ANTXR2, ANXA11, ANXA2, ANXA7, AOPEP, AP1AR, AP1G1, AP1S2, AP2A2, AP2B1, AP3M1, APH1B, APLP2, APOL2, APPBP2, AQR, ARFGEF2, ARHGEF28, ARID3A, ARIH2, ARK2N, ARL1, ARL13B, ARL3, ARMC9, ARNT2, ARV1, ASAH1, ASAP1, ASXL1, ASXL2, ATAD2, ATF2, ATG4B, ATL2, ATOH8, ATP2A2, ATP5MC3, ATP5MJ, ATP6V1C1, ATP8B1, ATP8B2, ATPAF1, ATXN1, AURKA, AVL9, BACE2, BAZ2A, BCAP29, BCL2L11, BCLAF1, BET1L, BFAR, BHLHE40, BIRC6, BLZF1, BMP8B, BMPER, BNC2, BOD1, BPNT2, BRAF, BRD4, BRI3BP, BRIX1, C17orf75, C1orf52, C2CD2, CAMK2D, CAMSAP2, CAMTA1, CAND1, CAPZA1, CASP8, CAST, CAV2, CBX3, CBX5, CBX8, CCDC174, CCDC90B, CCNG2, CCT6A, CCT8, CD164, CD47, CDC37L1, CDC50A, CDC73, CDCA2, CDK12, CDK16, CDK4, CDS1, CDT1, CDV3, CDYL, CEBPG, CENPA, CENPH, CEP104, CEP350, CEP43, CEP89, CERT1, CFH, CHCHD1, CHD1, CHD2, CHPT1, CIAO1, CIRBP, CLASP1, CLASP2, CLCN7, CLINT1, CLIP3, CLMN, CLN8, CMSS1, CNIH4, CNN3, CNOT1, CNOT6L, CNOT9, CNTLN, COG8, COL11A1, COL12A1, COL13A1, COL1A1, COL4A5, COL8A1, COPA, COPB2, COPS6, COPZ1, COTL1, CPEB4, CPSF6, CREBL2, CRNKL1, CSNK1D, CSNK1E, CSNK1G1, CSNK2A1, CSNK2A2, CSRNP2, CSTF1, CSTF2, CSTF3, CTNNBL1, CTPS1, CTSB, CTSC, CTSO, CTTN, CUTC, CWC15, CWC22, CXorf38, CYBRD1, CYFIP1, CYREN, DAG1, DAGLB, DAZAP1, DBF4B, DCAF13, DCK, DCTN5, DCUN1D4, DDA1, DDX18, DDX54, DEF8, DENND2A, DENND5B, DEPDC1B, DERL1, DERL2, DHX15, DHX30, DHX36, DIABLO, DIO2, DMXL2, DNAJA2, DNAJB6, DNAJC15, DNAJC16, DNMT3A, DNPEP, DPH3, DPY19L4, DPYSL3, DRAM2, DYNC1LI1, DYNLL2, ECPAS, EDA2R, EDC3, EDRF1, EEPD1, EGF, EGLN1, EIF1, EIF2AK2, EIF2S2, EIF3E, EIF4A2, EIF4A3, EIF4E2, EIF4EBP2, EIF4G1, ELF4, ELK1, ELL2, ELMOD2, ELOA, ELOB, ELOVL6, ELP3, ELP4, ENAH, ENTPD4, ENY2, EPB41L1, EPDR1, ERAP1, ERMP1, ERVK3-1, ESF1, ETF1, ETV1, ETV5, EWSR1, EXOSC6, EXOSC9, FADD, FADS2, FAIM2, FAM107B, FAM110A, FAM120A, FAM133A, FAM13B, FAM199X, FAM3C, FAN1, FAP, FARP2, FBXO11, FBXO3, FBXO42, FCHSD1, FEM1A, FGF2, FKBP14, FKBP7, FLAD1, FLNB, FLRT3, FMN2, FOSL1, FOXC1, FOXJ3, FOXP4, FTH1, FTSJ1, FUBP1, FXR1, GABARAPL2, GAD1, GALNT2, GART, GAS7, GATAD2A, GATAD2B, GGNBP2, GLS, GM2A, GMPS, GNAZ, GNB4, GNG12, GNG2, GOLGA7, GOLGA7B, GOLGB1, GOLM2, GOLT1B, GOSR1, GOT1, GPALPP1, GPAT4, GPBP1, GPN3, GPR137B, GPRC5A, GPRC5B, GPT2, GPX8, GRB2, GTF2H5, GTPBP10, GULP1, GXYLT1, HACD3, HAGHL, HAVCR2, HCFC2, HDLBP, HEATR5A, HELLS, HELZ, HERC2, HEXIM1, HGSNAT, HINT3, HIPK3, HIRA, HMGB3, HMGN2, HMGN3, HNRNPD, HNRNPDL, HNRNPH1, HNRNPH3, HNRNPU, HP1BP3, HPSE, HRH1, HSBP1, HSD17B4, HSPA13, HSPA4, HSPA4L, HSPA5, HSPBP1, HUWE1, ICMT, ID4, IDS, IER5L, IFITM10, IFRD1, IFT54, IL17RA, IL1RAP, IMMP2L, IMP4, ING5, INPP5E, IPO9, IQCE, IQSEC2, IRF1, ISOC1, ITGA2, JADE2, JMJD6, JPT1, JPT2, KDM3A, KDSR, KHNYN, KIAA0930, KIF18A, KIF18B, KIF2A, KIZ, KLHDC4, KLHL42, KLHL5, KLKB1, KMT5B, KNL1, KPNA3, KTN1, LAMC1, LARP4, LARP6, LDB1, LEF1, LEPROTL1, LIMD1, LLPH, LMAN1, LMBR1, LMCD1, LMLN, LNPK, LOC100533997, LONP2, LRBA, LRP1, LSG1, LTAP1, LTBP2, LYPLAL1, MACO1, MAFK, MAGED2, MAN1A2, MAN2A1, MANEA, MAP3K10, MAP3K2, MAP3K20, MAP3K7, MAP4, MAP4K4, MAP7D3, MARK3, MBD3, MBOAT2, MCM4, MCM6, MCOLN3, MCTS1, MCUR1, MDM2, MED16, MED17, MEF2A, MEF2D, MEGF9, MELK, MELTF, METAP2, METTL13, METTL22, METTL9, MFF, MFSD2A, MFSD6, MFSD8, MGAT5, MGAT5B, MIA3, MIB1, MICAL3, MICALL2, MID1, MKLN1, MKRN1, MMP14, MORC3, MPDU1, MPRIP, MRPL15, MRPL19, MRPL52, MRPS23, MRPS33, MRPS35, MSI2, MSL1, MSRA, MTDH, MTG2, MTHFD1L, MTPAP, MTR, MXD1, MXD4, MYH9, MYNN, MYO10, MYO5A, MYO9B, N4BP1, NACC2, NADSYN1, NARF, NBN, NBPF1, NCBP3, NCLN, NCOA1, NCOA5, NCOR1, NCS1, NDFIP1, NDFIP2, NDRG3, NDST1, NDUFAF4, NDUFS1, NECAP2, NECTIN3, NEK1, NEK4, NF1, NFASC, NFATC2IP, NIPA1, NIPAL3, NIPSNAP3A, NISCH, NKRF, NKTR, NOC3L, NOD1, NPEPPS, NRP2, NSA2, NSD1, NSD3, NSDHL, NSUN4, NT5DC1, NT5E, NUB1, NUCB2, NUDT3, NUDT9, NUFIP2, NUP155, NUP42, NUP54, NUP98, NUSAP1, NUTF2, NVL, NXPE3, OAZ1, OAZ2, OGA, OLA1, OPA3, OSBPL2, OSBPL3, OSGEPL1, OXCT1, P3H1, PA2G4, PABIR2, PACS1, PAFAH1B1, PAG1, PAIP2, PAK1, PAK1IP1, PALS1, PANK2, PANK3, PAPOLA, PARM1, PARP8, PARP9, PAWR, PBXIP1, PCDH1, PCDH9, PCGF2, PCGF3, PCM1, PCNA, PCNP, PCYOX1, PDCD6IP, PDGFC, PDLIM4, PDLIM5, PDPR, PDS5B, PDXK, PEX1, PFKFB2, PFKFB4, PGK1, PGM3, PGRMC2, PHAX, PHF14, PHF21A, PHLDA1, PHTF1, PHTF2, PIAS4, PIGH, PIK3C3, PIN4, PKN2, PLAA, PLEKHA1, PLP1, PLRG1, PLXNB2, PNKD, PNN, PNPT1, POGZ, POLD3, POLDIP2, POLI, POLR1D, POLR2D, POLR2K, POLR3E, POP1, POT1, PPARG, PPHLN1, PPIE, PPIF, PPIG, PPM1A, PPP2R2A, PPP2R5C, PPP4R2, PPP4R3A, PPP4R3B, PRELID3B, PRIMPOL, PRKAB2, PRKAR1A, PRKAR1B, PRKRIP1, PROSER1, PRP4K, PRPF38A, PRRC1, PRRC2B, PRXL2C, PSMA3, PSMA5, PSMD11, PSMD12, PSMD5, PSMD7, PSME4, PSMG4, PSTK, PTGFRN, PTGR1, PTPRE, PUM3, PUS7L, PXMP2, PYGO2, PYM1, QTGAL, RAB10, RAB1A, RAB22A, RAB23, RAB2A, RAB5B, RAB7A, RAD50, RAD51C, RAE1, RALGPS2, RANBP3, RARA, RASAL2, RBBP4, RBM15B, RBM26, RBM33, RBM4B, RBM8A, RBMS3, RBMX, RBPMS, RC3H2, RCOR3, RECK, REEP3, RER1, RFC1, RFLNB, RGS3, RHOT1, RIOK2, RIOK3, RIT1, RLF, RLIG1, RMDN1, RMDN2, RMDN3, RNF114, RNF14, RNF149, RNF167, RNF170, RNF25, RNF40, RNF44, RNFT2, RNMT, RO60, ROR1, RPAP2, RPAP3, RPL10, RPL13, RPL14, RPL28, RPL37, RPRD1A, RPRD2, RPS20, RPS6KA3, RRP15, RSBN1L, RSF1, RSL1D1, RTCA, RTN3, RWDD3, RXYLT1, S100PBP, SAMD4A, SAMM50, SAP18, SAP30L, SAR1A, SAR1B, SBF1, SBNO1, SCAF11, SCNM1, SCYL2, SDAD1, SDC1, SDCCAG8, SDE2, SDHAF3, SEC11A, SEC22A, SEC22C, SEC62, SEC63, SEMA5A, SENP2, SENP5, SENP6, SEPTIN2, SEPTIN8, SERPINB8, SERPINE1, SET, SETBP1, SF3A3, SF3B1, SF3B3, SFT2D2, SFXN1, SGCD, SH3BP1, SH3GLB1, SH3RF1, SHROOM2, SIK3, SIPA1L1, SIRPA, SKIL, SLC11A2, SLC12A2, SLC14A1, SLC16A3, SLC25A12, SLC25A13, SLC25A24, SLC25A3, SLC25A4, SLC25A46, SLC2A3, SLC30A1, SLC30A7, SLC30A9, SLC35B4, SLC35C1, SLC35G1, SLC38A10, SLC38A9, SLC39A8, SLC43A2, SLC44A1, SLC44A2, SLC46A1, SLC7A11, SLC7A6, SLC9A7, SLC9D1, SLF1, SLK, SMAD2, SMAD4, SMAD5, SMARCA1, SMC1A, SMC3, SMC4, SMC5, SMIM13, SMURF1, SMYD2, SNAP29, SNAPC1, SNORC, SNRPB2, SNU13, SNX1, SNX24, SOAT1, SON, SORBS2, SORBS3, SOX10, SOX12, SP110, SPARC, SPG11, SPOCK1, SPOUT1, SPRED1, SPSB1, SPTLC2, SRCAP, SRSF11, SRSF2, SRSF5, SRSF6, SRSF8, SSC5D, SSH1, SSR1, ST8SIA5, STARD3NL, STARD4, STAU2, STBD1, STC2, STK11, STK16, STK38L, STK39, STOML1, SUGT1, SUMO2, SUPT16H, SURF6, SYNE3, SYNGR1, SYNJ1, SZRD1, TACO1, TANGO2, TAOK1, TAOK2, TAOK3, TARDBP, TBC1D20, TBC1D31, TBC1D8B, TBL1XR1, TBX2, TCAIM, TCAP, TEF, TENM3, TENT5A, TEX10, TFDP1, THADA, THAP5, THOP1, TIMM17A, TIMP3, TIPRL, TJP1, TLE4, TLE5, TLK2, TLN2, TM2D2, TMA16, TMA7, TMED10, TMEM14A, TMEM154, TMEM161B, TMEM185B, TMEM237, TMEM245, TMEM248, TMEM38B, TMEM68, TMEM87B, TMEM94, TMTC1, TMTC3, TNFRSF10B, TNFRSF21, TOR1AIP2, TOR1B, TP53BP1, TPP2, TPRN, TPST2, TRAK1, TRAM1, TRAPPC13, TRAPPC2L, TRAPPC3, TRIM11, TRIM24, TRIM25, TRIM4, TRIO, TRIOBP, TRMT5, TRPM7, TSFM, TSLIG1, TTBK2, TTC14, TTC17, TXLNG, TXNDC5, TXNL1, TXNL4A, TYSND1, TYW3, U2SURP, UBAP2L, UBE2A, UBE2D1, UBE2D2, UBE2I, UBE2K, UBE2L3, UBE2Q1, UBFD1, UBIAD1, UBQLN1, UBR1, UBR2, UBTF, UCN, UEVLD, UHRF1, UPP1, UQCRB, URM1, USB1, USP19, USP24, USP30, USP32, USP46, USP48, USP9X, UTP15, UVSSA, VAMP4, VANGL1, VAPB, VASP, VAV3, VCP, VCPIP1, VDAC2, VEZF1, VIRMA, VIT, VMA21, VPS13B, VPS26A, VPS41, VPS50, VWA8, WAC, WAPL, WDR12, WDR18, WDR26, WDR41, WDR5, WDR55, WDR59, WDR75, WNT5A, WTAP, XPNPEP3, XPO1, XPOT, YIPF5, YIPF6, YKT6, YME1L1, YTHDC2, YWHAZ, YY1, ZBED11, ZBTB1, ZCCHC10, ZDHHC18, ZDHHC8, ZDHHC9, ZFP30, ZHX3, ZMAT5, ZMYM2, ZMYM3, ZNF160, ZNF180, ZNF2, ZNF207, ZNF24, ZNF316, ZNF318, ZNF623, ZNF654, ZNF655, ZNF703, ZNF830, ZPR1, ZWILCH
Column: NIHMS1747910-supplement-2.xlsx-Table_S1I-external_gene_name
Caption: of (proximal pA/distal pA) ratio between experimental conditions. All gene lists are provided in **Table S1**

Genes (10): BRCA2, CSTF1, CSTF3, FIP1L1, KAT8, MSL1, MSL2, MSL3, PCF11, TP53BP1
Column: NIHMS1747910-supplement-4.xlsx-TableS3_siRNAs-Table_S3_List_of_siRNAs
Caption: of 10 or 25 nM following manufacturer’s instructions. All siRNAs used are listed in **Table S3**

Paper: PMC8580136 (part 2 of 2)
